Paper: PMC11568840
Gene lists read by software from the paper's tables and supplementary files (Rummagene). Names were converted to human gene symbols, whatever the organism studied; row order is not kept.

Column: v1.xml-Table_3-Unnamed_0
Genes (13): CXCL10, CXCL13, CXCL9, IFNG, IL10, IL13, IL17A, IL2, IL4, IL5, IL6, TNF, TNFSF13B
